Paper: PMC6358589
Source: Rummagene, which extracts columns of genes from supplementary tables. Genes are given as human symbols even where the study used another organism, and not in the table's order.

Column: mmc1.docx-2-Gene
Caption: Multimedia component 1
Genes (109): ACTB AGO1 AGO2 AKT1 AMMECR1 ANO6 ASPM BACE1 BCL11A BCL2 BCL2L11 BCOR CASP3 CCND1 CCND2 CCND3 CCNE1 CD274 CDC25A CDC42 CDC7 CDH2 CDK4 CDK6 CDKN1A CEP19 CFL2 CTNND1 DEGS1 DICER1 E2F3 EGFR ELOA EPM2AIP1 ESR1 EZH2 FBN1 FBXW2 FGF2 FOXA1 FZD4 FZD7 G2E3 GLUL H2BC11 HMGA1 HMGA2 HNRNPUL1 HUWE1 HYCC2 IGF1R ITGB1 ITGB3 ITM2B IVNS1ABP JADE1 KCTD15 KLF4 KRT7 MAP3K1 MIB1 MRTFB MTDH MYB MYC NCBP1 NFKB1 NKIRAS2 NOD2 NOLC1 NRAS OTULIN PHF6 PHTF2 PIK3R1 PLOD1 PODXL PPARG PPM1D PPP1R13B PSMA2 PTP4A2 RAD21 RCC2 RET RPS6KB1 RTKN SATB2 SENP1 SERPINE1 SIRT1 SOWAHC SOX9 SP1 SPARC SPIN4 SPTBN1 TAF9B TDG TMTC3 TNFSF13 TPI1 USP14 VEGFA XK YAP1 ZBTB10 ZNF45 ZNF780A
